Paper: PMC13738407
Source: Rummagene, which extracts columns of genes from supplementary tables. Genes are given as human symbols even where the study used another organism, and not in the table's order.

Column: mmc1.pdf-0-Abbreviation; mmc2.pdf-26-Abbreviation
Genes (12): ARR3 CALB2 GFAP GLUL NEFM OPN1SW PALS1 RCVRN RHO SCGN SLC1A3 SOX2
